Paper: PMC8107021
Source: Rummagene, which extracts columns of genes from supplementary tables. Genes are given as human symbols even where the study used another organism, and not in the table's order.

Column: TCA-12-1629.nxml--Gene_name
Caption: A panel of 825 tumor‐related genes was subjected to NGS. The sequencing results identified **1**  List of mutationsEPHA2MUTYHXPCTP63EPHA5EPHA7EPHB4SMARCA2MAPK8IP1ERBB3HIF1ACHD2IGF1RFZR1INSRUSHBP1SMC1ATAF1
Genes (18): CHD2, EPHA2, EPHA5, EPHA7, EPHB4, ERBB3, FZR1, HIF1A, IGF1R, INSR, MAPK8IP1, MUTYH, SMARCA2, SMC1A, TAF1, TP63, USHBP1, XPC
